Paper: PMC6001002
Gene lists read by software from the paper's tables and supplementary files (Rummagene). Names were converted to human gene symbols, whatever the organism studied; row order is not kept.

Column: Table_2.xlsx-Supplementary_Table_S2-Gene_symbol
Caption: Click here for additional data file
Genes (43): ABTB3, ALDH1L2, APPL2, ASCL1, ASCL4, C12orf75, CHPT1, CHST11, CRY1, DRAM1, FBXO7, GNPTAB, HCFC2, HMGXB4, HSP90B1, IGF1, ISX, LARGE1, MCM5, MTERF2, MYBPC1, NFYB, NT5DC3, NUAK1, NUP37, PAH, PARPBP, POLR3B, PRDM4, PWP1, RASD2, RBFOX2, RFX4, RIC8B, RTCB, SLC41A2, SPIC, TBXAS1, TIMP3, TMEM263, TOM1, TXNRD1, WASHC4

Column: fgene-09-00193.nxml--Gene
Caption: Table **1**  Variants uniquely found in autosomal dwarf chicken and completely associated with dwarfismHMGXB4ASCL4PRDM4MTERF2TMEM263C12orf75STAB2PARPBP
Genes (8): ASCL4, C12orf75, HMGXB4, MTERF2, PARPBP, PRDM4, STAB2, TMEM263
